Paper: PMC3781338
Source: Rummagene, which extracts columns of genes from supplementary tables. Genes are given as human symbols even where the study used another organism, and not in the table's order.

Column: v1.xml-Table_1-Symbol
Genes (13): ESR1, HNF4A, NR1H3, NR1H4, NR1I2, NR1I3, NR3C1, PPARA, PPARD, PPARG, RXRA, THRA, VDR
